Paper: PMC4798972
Gene lists read by software from the paper's tables and supplementary files (Rummagene). Names were converted to human gene symbols, whatever the organism studied; row order is not kept.

Column: elife-11469-fig3-data1.xlsx-Sheet1-Unnamed_2
Caption: we identified conserved TFBSs for the nine TFs (Figure 3a, Figure 3—figure supplements 1–18, **Figure 3—source data 1**)  List of TF binding sites and the TFs that bind to them.DOI: http://dx.doi.org/10.7554/eLife.11469.024
Genes (8): FLI1 GATA2 ERG RUNX1 MEIS1 TAL1 LYL1 SPI1

Column: elife-11469-fig2-data1.xlsx-Heatmap-Unnamed_3
Caption: compared with binding profiles for the same factors in other haematopoietic lineages (Figure 2b, **Figure 2—source data 1**)  List of ChIP-Seq samples included in the heatmap in Figure 2b.DOI: http://dx.doi.org/10.7554/eLife.11469.014
Genes (10): GFI1B GATA2 TAL1 LYL1 TF MEIS1 SPI1 FLI1 RUNX1 ERG
